Source: Rummagene, which extracts columns of genes from supplementary tables. Genes are given as human symbols even where the study used another organism, and not in the table's order.

Genes (39): B3GALT6, CASP6, ANGPTL4, BCL2, CCN2, CHST3, BNIP3L, BHLHE40, BRS3, CCNG2, COL5A1, AKAP12, CAV1, CP, ANXA2, NOCT, ATP7A, CDKN1A, BCAN, CHST2, AMPD3, AK4, CA12, CSRP2, ACKR3, BGN, CDKN1B, CCN1, ALDOA, B4GALNT2, ADORA2B, ATF3, CXCR4, ANKZF1, BTG1, CDKN1C, ALDOC, CITED2, ALDOB
Column: 9346621.f1.docx-1-ADM
Caption: The following are available supplementary materials: Figure S1: microdissection of the hypoxia landscape in TCGA-COAD cohort and GSE17538. (A) Consensus CDF curve and (B) delta area curve, when k = 3 represents the optimal cluster number in TCGA-COAD cohort. (C) Consensus CDF curve and (D) delta area curve, when k = 3 represents the optimal cluster number in the GSE17538 cohort; Figure S2: construction of the hypoxia-related index signature. (A) The tuning parameters of the LASSO penalty Cox regression. (B) Cross-validation of the LASSO regression model, the left vertical dashed line means the “lambda. min” standard. LASSO: least absolute shrinkage and selection operator; Figure S3: correlation between the HRI score and clinical parameters in GSE17538. Comparison of HRI scores between different clinical subgroups, including stage (A), grade (B), and recurrence (C). Recurrence-free survival (RFS) difference between HRI high-risk and low-risk groups (D). Forest plot for multivariate Cox regression analysis in GSE17538 (E). HRI: hypoxia-related index. ∗∗∗p < 0.001; ∗∗p < 0.01; ∗p < 0.05; Figure S4: GSEA results of TCGA-COAD cohort and GSE17538 dataset. The significantly enriched pathway in the HRI high-risk group versus the low-risk group for hallmark gene sets (A) and KEGG pathways (B) in TCGA-COAD cohort. The significantly enriched pathway in the HRI high-risk group versus the low-risk group for hallmark gene sets (C) and KEGG pathways (D) in the GSE17538 dataset. GSEA: gene set enrichment analysis. HRI: hypoxia-related index. KEGG: Kyoto Encyclopedia of Genes and Genomes; Figure S5: the distinct immune infiltration patterns in GSE17538. Comparison of the immune infiltrating level (A), immune pathway activity (B), and immune checkpoint expression level (C) between HRI high-risk and low-risk groups. Comparison of TIDE scores between HRI high-risk and low-risk groups in GSE17538 (D). Correlation between TIDE scores and HRI scores in GSE17538 (E). Comparison of responder proportion predicted by the TIDE algorithm in GSE17538 (F). TIDE: tumor immune dysfunction and exclusion. HRI: hypoxia-related index. ∗∗∗p < 0.001; ∗∗p < 0.01; ∗p < 0.05; ns, no significance; Figure S6: relationship between HRI scores and MSI status in TCGA-COAD. (A) Comparison of distribution difference of MSI status between HRI high-risk and low-risk groups. Survival differences between HRI high-risk and low-risk groups according to MSI status, including MSI-H (B), MSI-L (C), and MSS (D). HRI: hypoxia-related index. MSI: microsatellite instability. MSS: microsatellite stability; Figure S7. The distinct tumor immune infiltration pattern from the “xCell” algorithm. Comparison of the tumor immune infiltration level among hypoxia-specific clusters in TCGA-COAD (A) and GSE17538 (B). hypoxia-L: hypoxia-low; hypoxia-M:hypoxia-median; hypoxia-H: hypoxia-high. ∗∗∗p < 0.001; ∗∗p < 0.01; ∗p < 0.05; ns, no significance; Table S1: clinicopathological characteristics of patients enrolled in the  [...]

Genes (39): DDIT3, GPC3, FAM162A, DUSP1, DTNA, HDLBP, ERO1A, FOSL2, GAA, GPI, DPYSL4, GCK, FBP1, F3, FOXO3, HEXA, ETS1, GBE1, FOS, EFNA3, EDN2, ENO1, GPC1, ENO3, EXT1, ERRFI1, GAPDH, GRHPR, GAPDHS, GYS1, ENO2, GLRX, DDIT4, GCNT2, EGFR, EFNA1, GPC4, GALK1, HAS1
Column: 9346621.f1.docx-1-DCN

Genes (39): LDHC, LXN, NCAN, HACL2, HOXB9, JUN, LARGE1, NDST1, KDM3A, LALBA, HK2, IER3, MT2A, LOX, KLHL24, KDELR3, JMJD6, IGFBP1, HSPA5, KIF5A, INHA, ISG20, MYH9, NAGK, MIF, MAP3K1, IGFBP3, HMOX1, KLF7, MXI1, MT1E, MAFF, IL6, LDHA, HS3ST1, KLF6, NDRG1, IDS, IRS2
Column: 9346621.f1.docx-1-HK1

Genes (39): PPARGC1A, PLAC8, RBPJ, PFKFB3, PDK1, PKLR, NFIL3, CAVIN1, PGM1, PAM, PKP1, PLAUR, RRAGD, PHKG1, PRDX5, NR3C1, PIM1, P4HA1, P4HA2, PGK1, PLIN2, PGM2, PYGM, PPFIA4, PPP1R3C, PGF, PFKL, PDGFB, RORA, CAVIN3, PGAM2, PCK1, PNRC1, PFKP, PRKCA, PPP1R15A, S100A4, PDK3, NEDD4L
Column: 9346621.f1.docx-1-NDST2

Genes (39): SULT2B1, VEGFA, SLC25A1, TMEM45A, WSB1, SLC2A3, TPD52, SDC2, TKTL1, TGFBI, SLC2A5, TGFB3, SLC2A1, TPST2, STC2, STBD1, CCN5, SCARB1, ZNF292, SDC4, ZFP36, TGM2, TES, SIAH2, TNFAIP3, SLC6A6, VLDLR, TPI1, TPBG, TIPARP, SDC3, SRPX, XPNPEP1, SERPINE1, VHL, SELENBP1, SLC37A4, UGP2, STC1
Column: 9346621.f1.docx-1-SAP30

Genes (72): NUP188, HK3, PFKFB3, NUP205, NUP210, NUP35, PKLR, NUP85, ENO2, POM121C, ALDOB, NUP88, NDC1, PPP2R5D, NUP50, RANBP2, PFKM, GCKR, NUP62, RAE1, ENO1, TPR, PPP2CA, NUP37, POM121, PRKACA, PGAM1, PFKFB2, NUP155, NUP58, GNPDA2, ALDOA, GPI, PGK1, NUP160, BPGM, PFKL, GCK, NUP214, SEC13, SEH1L, PPP2R1B, GNPDA1, ALDOC, PRKACB, GAPDHS, PFKP, PKM, PGK2, PFKFB1, HK1, PPP2CB, NUP42, PGAM2, ADPGK, PRKACG, AAAS, PGM2L1, NUP133, NUP54, ENO3, NUP98, TPI1, NUP93, HK2, GAPDH, PFKFB4, NUP153, NUP43, PPP2R1A, NUP107, PGP
Column: 9346621.f1.docx-2-REACTOME_GLYCOLYSIS

Genes (15): ACTN3, DDIT4, NUPR1, NCOR1, SLC4A1, PFKFB1, HDAC4, MYOG, CBFA2T3, PPARA, PPARGC1A, FBP1, STAT3, SIRT6, TIGAR
Column: 9346621.f1.docx-2-GO_NEGATIVE_REGULATION_OF_GLYCOLYTIC_PROCESS

Genes (24): PFKFB2, IFNG, INSR, GPD1, PFKFB1, INS, HIF1A, GAPDHS, P2RX7, PFKFB3, PSEN1, APP, ESRRB, PRKAA1, ZBTB20, SLC4A4, PFKFB4, ENTPD5, ARNT, PRXL2C, PRKAA2, MLXIPL, IGF1, HTR2A
Column: 9346621.f1.docx-2-GO_POSITIVE_REGULATION_OF_GLYCOLYTIC_PROCESS

Genes (200): SDC3, PFKP, CLDN9, CLDN3, CHST1, PPP2CB, B3GALT6, TFF3, NDST3, MED24, QSOX1, RARS1, DLD, COPB2, GCLC, PFKFB1, SDC1, IL13RA1, DEPDC1, TPST1, TKTL1, NDUFV3, CLN6, FAM162A, EGFR, CHPF2, MDH2, TPI1, CDK1, CHPF, ELF3, LDHC, CHST4, SLC37A4, GLCE, B3GAT1, HSPA5, ANGPTL4, MET, CHST6, IRS2, DCN, CHST2, CXCR4, ALDOB, HOMER1, GFUS, VCAN, STC2, SDHC, ALDH7A1, B4GALT1, ADORA2B, EXT2, P4HA2, HDLBP, TPBG, PDK3, HK2, GLRX, SAP30, PAM, HS2ST1, PGK1, KDELR3, FBP2, COL5A1, NASP, AK4, LCT, AURKA, ALDH9A1, B4GALT4, STMN1, KIF20A, CENPA, TALDO1, B4GALT2, PGLS, TGFBI, COG2, PYGL, AGL, GNPDA1, GFPT1, RBCK1, CITED2, VLDLR, SOD1, PPIA, ALDOA, STC1, GALK1, B3GNT3, MIOX, SPAG4, XYLT2, GNE, HMMR, GPC3, EFNA3, MXI1, GMPPA, GYS1, MERTK, SLC16A3, PPFIA4, PMM2, PLOD1, GOT1, ARPP19, B4GALT7, PLOD2, CASP6, RPE, SLC25A10, PGM2, SLC35A3, ANKZF1, ME1, GPR87, PKP2, NSDHL, GPC1, GALK2, PRPS1, NANP, ERO1A, ABCB6, P4HA1, GYS2, IDUA, DPYSL4, ENO1, PGAM1, GUSB, MDH1, GMPPB, DDIT4, TXN, PC, B3GAT3, KIF2A, HAX1, ARTN, PAXIP1, IDH1, GOT2, NOL3, DSC2, G6PD, TGFA, ISG20, ANG, RRAGD, AK3, BPNT1, PKM, BIK, UGP2, IGFBP3, CHST12, HS6ST2, FUT8, SDC2, EGLN3, GALE, PSMC4, ALG1, IER3, ENO2, AKR1A1, ZNF292, LDHA, NT5E, SOX9, EXT1, ECD, AGRN, GPC4, LHPP, GAL3ST1, MPI, PGAM2, GAPDHS, CYB5A, POLR3K, PYGB, PHKA2, SRD5A3, SLC25A13, CD44, ME2, MIF, CACNA1H, CTH, CAPN5, LHX9, FKBP4, VEGFA
Column: 9346621.f1.docx-2-HALLMARK_GLYCOLYSIS

Genes (200): NDUFB3, AFG3L2, IDH1, CYB5R3, POR, ETFDH, ATP1B1, MRPL11, NDUFAB1, NDUFC1, ATP5PB, FDX1, NNT, MGST3, UQCRB, UQCRC2, TOMM22, RHOT2, ATP5PF, DLST, UQCRH, NDUFB8, NQO2, MTRF1, LDHB, IDH3A, ATP6V0C, HSD17B10, COX15, MFN2, MRPL15, PHYH, PDHA1, NDUFS1, DECR1, SLC25A11, TOMM70, ATP5PO, COX7A2, NDUFA3, MRPL34, NDUFB7, MRPS22, COX6A1, GPI, ETFB, IDH3B, POLR2F, MRPS30, OXA1L, NDUFS2, BAX, TIMM8B, ACAT1, ATP5PD, SLC25A4, NDUFS6, COX10, MPC1, FXN, PDHB, ETFA, ATP5F1C, ATP5MF, NDUFA5, NDUFS3, COX7C, OPA1, NDUFA1, NDUFB6, ATP5MC2, UQCR10, RHOT1, GRPEL1, ATP5F1B, ATP6V1E1, MRPS15, GLUD1, SLC25A6, SDHD, MRPL35, SDHB, MDH1, SDHA, TIMM50, HTRA2, TIMM13, UQCR11, SDHC, ACO2, NDUFV2, ABCB7, CASP7, MTX2, ACAA2, GPX4, COX4I1, ISCU, PDHX, ATP6V0E1, NDUFA6, CYCS, MDH2, OGDH, ATP5F1E, NDUFS8, SURF1, PDP1, CS, ATP6AP1, SLC25A12, TIMM10, COXFA4, ATP6V1G1, COX6C, ATP5MC1, ATP5F1D, PRDX3, IDH2, NDUFS4, ECI1, ATP6V1F, AIFM1, COX5A, COX7A2L, HCCS, VDAC3, NDUFB2, HADHB, ALAS1, NDUFA2, HADHA, FH, LDHA, TCIRG1, ATP5MC3, PMPCA, ALDH6A1, IDH3G, NDUFS7, ATP6V1D, COX8A, BCKDHA, VDAC1, DLD, CYC1, ATP5MG, ACAA1, SUPV3L1, UQCRC1, SUCLG1, MTRR, RETSAT, ACADVL, NDUFA7, ACADSB, DLAT, ATP5ME, CPT1A, COX5B, ISCA1, ATP6V0B, ACADM, NDUFB1, SLC25A5, BDH2, ECH1, CYB5A, OAT, COX11, HSPA9, UQCRQ, MRPS12, TIMM17A, MRPS11, SUCLA2, SLC25A20, PDK4, UQCRFS1, VDAC2, ATP6V1C1, GOT2, PHB2, NDUFV1, IMMT, NDUFC2, COX17, SLC25A3, NDUFB4, MAOB, NDUFA9, NDUFA8, LRPPRC, NDUFB5, ATP5F1A, COX7B, ATP6V1H, TIMM9, ECHS1, COX6B1
Column: 9346621.f1.docx-2-HALLMARK_OXIDATIVE_PHOSPHORYLATION

Genes (33): ACTN3, SHMT2, UQCC2, RHOA, COX7A1, ATP7A, SNCA, COX7A2L, CDK1, HSD17B10, ANTKMT, PGK2, ISCU, ABCD1, DNAJC30, ATP6V1G1, PPIF, VCP, SLC25A33, AK4, CCNB1, ATPSCKMT, PGK1, ATP6V1C1, NUPR1, PINK1, PARK7, PDE12, SLC25A23, MYOG, COX7A2, DNAJC15, MLXIPL
Column: 9346621.f1.docx-2-GO_REGULATION_OF_OXIDATIVE_PHOSPHORYLATION

Genes (144): ATP5PB, NDUFAF1, COX6A2, NDUFA7, COX6A1, MLXIPL, SHMT2, NDUFS6, UQCRC1, SURF1, NDUFA6, NUPR1, NDUFA2, AFG1L, NDUFB7, MT-ND5, COX6B1, NDUFS8, NDUFAB1, UQCRFS1, ATP5MC1, COX8A, AK4, NDUFA12, UQCC3, VCP, COX7A1, MT-ND3, ATP5F1C, UQCR11, MT-CO1, ATP5MF, ANTKMT, COX7A2L, STOML2, NDUFA8, ATP5PD, ATPSCKMT, NDUFA5, NDUFS3, NDUFB3, RHOA, CCNB1, ATP5PO, COX7B2, NDUFS7, COX5A, NDUFA3, NDUFB9, SNCA, CYCS, MECP2, COX7B, ACTN3, COX6C, ATP5F1E, MT-ND6, MT-ND4, NDUFA13, SLC25A23, MT-ND1, SLC25A33, MT-ND4L, COX7A2, MYOG, PARK7, NDUFB4, PINK1, ATP5MC3, SDHAF2, DLD, MT-ND2, CYC1, NDUFB10, BID, COX8C, CHCHD10, FXN, COXFA4, COX6B2, ATP5MC2, NDUFB2, UQCRHL, DMAC2L, MT-CO2, ATP5F1D, PDE12, NDUFB1, PGK2, MT-ATP8, COX7C, NDUFC1, NDUFV1, NDUFC2-KCTD14, NDUFV3, UQCRH, PGK1, ATP7A, ATP5ME, DNAJC30, ATP5F1A, NDUFA11, NDUFV2, NDUFS4, DNAJC15, COQ9, COX15, MSH2, NIPSNAP2, UQCC2, NDUFA1, MT-ATP6, NDUFB5, SDHA, COA6, UQCRQ, NDUFS5, UQCR10, NDUFA9, MT-CYB, NDUFB8, SDHC, UQCRB, NDUFB6, COX4I1, TEFM, ATP5PF, UQCRC2, CDK1, ABCD1, NDUFC2, ISCU, NDUFB11, COX5B, ATP5F1B, NDUFS2, COX10, PPIF, NDUFA10, ATP5MG, COX4I2, MT-CO3, SDHD, NDUFS1
Column: 9346621.f1.docx-2-GO_OXIDATIVE_PHOSPHORYLATION

Genes (129): COX10, COX7C, NDUFA10, UQCRQ, ATP6V1A, ATP6V0E2, ATP6V1D, COX6A1, ATP5MC3, COX11, ATP5PF, COX8C, NDUFA6, NDUFC2, NDUFB9, PPA2, ATP6V0E1, ATP6V1G2, NDUFA9, NDUFS1, ATP6V1H, SDHC, NDUFA1, NDUFB1, ATP5F1B, NDUFS5, ATP6V0D2, ATP5PO, COX7B, NDUFA5, NDUFV1, ATP6V1F, NDUFA11, COX4I1, NDUFV2, ATP6V0D1, COX7B2, ATP6V0C, COX7A2L, UQCRB, ATP6V0A2, NDUFS2, ATP4B, MT-CO1, NDUFS7, COX6B1, UQCRC2, ATP5PB, MT-CYB, NDUFB3, ATP6V0A4, TCIRG1, ATP5MG, COX6A2, SDHA, NDUFS4, NDUFA3, SDHB, UQCR10, SDHD, NDUFS8, ATP5F1A, NDUFS3, MT-ND4, NDUFV3, MT-ND6, MT-ND1, ATP5MC1, NDUFB10, ATP5MF, NDUFA7, NDUFB7, COX17, ATP5PD, NDUFS6, CYC1, ATP5MC2, MT-ND5, ATP6V1B2, LHPP, UQCRHL, MT-CO2, ATP5F1C, NDUFAB1, PPA1, MT-ND3, ATP6V1C1, ATP6V1E2, COX4I2, COX5A, UQCRFS1, UQCRC1, COX7A2, NDUFB6, ATP6V0A1, ATP4A, NDUFA8, ATP6V1B1, MT-ATP6, COX6C, ATP6V1C2, NDUFC1, MT-ND4L, COX6B2, NDUFB4, ATP6V0B, COX5B, ATP6V1G3, MT-ATP8, COX15, NDUFA2, ATP5F1D, NDUFB8, NDUFB5, ATP5ME, MT-CO3, ATP6V1E1, COXFA4L2, COX8A, COX7A1, ATP6V1G1, MT-ND2, ATP5F1E, UQCRH, NDUFB2, ATP6AP1, ATP12A, COXFA4, UQCR11
Column: 9346621.f1.docx-2-KEGG_OXIDATIVE_PHOSPHORYLATION

Genes (37): ATP6V1C1, PDHA2, IDH3G, PC, PDHB, SDHA, ACLY, ATP6V0D2, OGDH, ATP6V0D1, IDH3B, SDHC, IDH3A, CS, PCK2, ATP6V1G3, PCK1, FH, SDHB, DLAT, PDHA1, COXFA4L2, SDHD, IDH1, DLD, ACO1, MDH2, SUCLA2, ACO2, SUCLG2, ATP6V1C2, ATP6V0A2, IDH2, MDH1, DLST, OGDHL, SUCLG1
Column: 9346621.f1.docx-2-KEGG_CITRATE_CYCLE_TCA_CYCLE

Genes (22): SUCLA2, MDH2, ME2, NNT, DLST, SUCLG1, IDH2, SDHC, FH, DLD, FAHD1, CS, SDHA, SUCLG2, SDHD, SDHB, ACO2, ME3, IDH3A, IDH3G, OGDH, IDH3B
Column: 9346621.f1.docx-2-REACTOME_CITRIC_ACID_CYCLE_TCA_CYCLE

Genes (55): L2HGDH, PDK2, FH, GSTZ1, SLC16A8, SDHD, LDHAL6B, SUCLG1, SUCLG2, IDH3B, PPARD, PDK4, PDHA1, ACO2, PDK3, SUCLA2, MDH2, PDHB, SDHA, ME1, PDPR, FAHD1, ADHFE1, BSG, DLD, VDAC1, DLAT, PDP2, LDHA, SLC16A1, D2HGDH, IDH2, LDHB, PDK1, ME3, HAGH, MPC2, PDP1, SDHB, PDHA2, NNT, PDHX, GLO1, LDHAL6A, MPC1, DLST, LDHC, IDH3G, IDH3A, ME2, SDHC, CS, RXRA, SLC16A3, OGDH
Column: 9346621.f1.docx-2-REACTOME_PYRUVATE_METABOLISM_AND_CITRIC_ACID_TCA_CYCLE

Genes (34): IDH1, ACO1, IDH2, SDHD, IDH3A, FAHD1, SDHC, SDHA, ME2, SUCLG1, DLD, OGDHL, ACO2, SUCLG2, IREB2, MDH1B, IDH3G, DLST, NNT, OGDH, SDHB, PDHB, DLAT, SDHAF2, MDH1, IDH3B, CS, PDHA1, FH, ME3, DHTKD1, PDHA2, SUCLA2, MDH2
Column: 9346621.f1.docx-2-GO_TRICARBOXYLIC_ACID_CYCLE

Genes (14): BCKDK, DBT, DLD, KGD4, KAT2A, BCKDHA, DLST, SUCLG1, SUCLG2, OGDHL, FH, OGDH, SUCLA2, BCKDHB
Column: 9346621.f1.docx-2-GO_TRICARBOXYLIC_ACID_CYCLE_ENZYME_COMPLEX

Genes (5): PDCD1LG2, NECTIN3, CD274, LGALS9, VSIR
Column: 9346621.f1.docx-3-APC_co_inhibition

Genes (11): TNFSF4, TNFSF9, TNFSF18, CD58, ICOSLG, TNFSF15, SLAMF1, TNFSF8, CD40, TNFSF14, CD70
Column: 9346621.f1.docx-3-APC_co_stimulation

Genes (259): CCL4, CXCR6, IL22RA1, TNFSF11, TNFRSF10B, IL1RAP, CSF2RA, TIPE3, IL1R1, TGFBRAP1, TNFSF9, TGFBR3, IL10, IFNK, TNFRSF1A, IL31RA, TNFRSF10A, IL15, IL18BP, CCR8, IL13, IL18RAP, TNFRSF8, BMPR1A, CCL15, IFNE, TNFAIP8, IL37, CXCR3, CCR4, IL5, IL1RAPL1, CXCL11, EPOR, IL20RA, TNFRSF11B, IL7R, IFNW1, CCL16, IL23A, XCL1, CCL18, IL2, IL22RA2, TNFRSF14, ILDR2, TGFB1, IL1RN, IL31, CXCL16, IL36B, TIPE2, IFNA7, IL17REL, CXCL10, IL27, TGFB3, IL9, IFNA13, IL4, IL17D, IL12RB1, CCL1, BMP6, TNFAIP1, IL25, IL27RA, IL16, TGFBI, TNFRSF25, TGFBR2, IFNA21, IL17C, BMP15, IL23R, IFNA14, IFNA16, ILKAP, IL7, IFNA2, IL33R, TNFRSF10D, CCL3L1, IL19, BMP8B, IFNLR1, CCL13, BMP8A, IL5RA, IL12B, TNFRSF21, TNFRSF9, TNFSF15, IL9R, TNFSF13B, CCL27, IL1R2, BMP10, CSF1R, IL12A, IL17RA, IL32, CXCL2, IL10RB, BMP1, IL11RA, IL18R1, IL12RB2, TNFRSF19, IL4R, CCL20, CXCL1, TNF, ILF3, IL22, IL21R, CCR1, CCL8, TPO, CXCR2, IL17B, BMPR2, IL6R, TNFAIP2, CCL14, CSF2, CCR6, TNFRSF13B, IFNA4, IFNAR2, IL17A, IFNA5, TNFSF13, BMP2, CCL4L1, TNFRSF11A, IL13RA1, CCL17, IL1B, IL6ST, IFNGR2, TIPE1, IL15RA, IL26, IL34, CCL7, IFNG, CXCL5, CXCL6, TNFRSF4, IL10RA, CXCL8, CCL23, CXCR1, BMP3, CCR10, CSF1, IL24, CCL21, CCL2, TNFSF4, HACL2, ILF2, TNFSF14, CXCL12, IL2RA, IL17RB, TNFAIP3, CCL19, CCRL2, IFNAR1, TNFSF12-TNFSF13, BMP2K, IL33, IL3RA, CCL22, TNFRSF18, TNFSF12, IL20, IFNL1, TGFA, CXCL3, TNFRSF17, TNFRSF13C, IFNA1, CCL3L3, XCL2, IL21, CCR7, IFNGR1, ILDR1, IFNL3, IFNA10, BMPER, TNFRSF1B, IFNA17, CSF3R, IL1RAPL2, IFNB1, CXCL13, IFNL2, IL36G, TNFSF18, TNFSF10, CXCL14, IL13RA2, IFNA8, IL1A, CCR2, IL18, TGFB2, BMP4, CCL11, CCL26, TNFRSF12A, TGFB1I1, CX3CR1, IL17RD, NOCT, TNFRSF6B, CXCL9, CCR5, CXCL17, CCL25, CCR3, IL17F, IL6, CCR9, CCL5, IL17RC, CX3CL1, CCL3, TGFBR1, BMP7, TNFSF8, EPO, TNFRSF10C, IL11, IL17RE, IL2RG, CCL28, IL38, IL3, CCL24, IL36A, IL4I1, CSF3, ILK, CSF2RB, IL2RB, CXCR5, CXCR4, BMPR1B, IL36RN, IL20RB, IFNA6, TNFAIP6, IL36R, BMP5
Column: 9346621.f1.docx-3-CCR

Genes (61): TNFSF9, ADORA2A, CD40, CD40LG, TNFRSF10C, CD200R1, IDO2, TNFRSF10A, TNFRSF10B, CD244, BTLA, CD48, ICOSLG, ICOS, CD27, TNFRSF11A, LAIR1, IDO1, CD70, CD28, CD274, BTNL2, TNFRSF1A, CD86, TNFRSF14, CTLA4, TIPE1, TNFRSF13C, CD44, LAG3, TNFRSF11B, TNFSF14, TNFRSF12A, HHLA2, CD160, CD276, LGALS9, TGFBRAP1, TNFRSF8, PDCD1, PDCD1LG2, CD200, TMIGD2, TNFRSF18, TIPE3, TIGIT, NRP1, KIR3DL1, TNFRSF13B, TIPE2, TNFSF12-TNFSF13, VSIR, TNFSF18, TNFSF15, TNFRSF4, HAVCR2, TNFRSF9, TNFRSF25, VTCN1, TNFSF4, CD80
Column: 9346621.f1.docx-3-Check-point

Genes (20): HLA-DOA, HLA-DPA1, HLA-DQA1, HLA-DPB1, HLA-DQB1, HLA-G, HLA-DQB2, HFE, HLA-C, HLA-B, HLA-DRB5, HLA-A, HLA-E, HLA-DQA2, HLA-DMB, HLA-DRA, HLA-DRB1, HLA-DMA, HLA-F, HLA-DOB
Column: 9346621.f1.docx-3-HLA

Genes (17): PRF1, CXCL9, GNLY, HLA-DPA1, IRF1, CD19, HLA-DPB1, STAT1, IFNG, CCL5, CXCL10, CD8B, TBX21, IL12A, GZMB, IL12B, CXCL13
Column: 9346621.f1.docx-3-Inflammation-promoting

Genes (40): IL33, MMP7, BST2, IL1RN, RETNLB, AIM2, CXCL10, ANXA1, IFIT2, IFIT3, CXCL9, PLA2G2A, TLR2, REL, TNFRSF12A, TIRAP, SCARB1, CD276, BLNK, CD14, PPARG, OAS1, PLAUR, IFITM3, LGMN, CCND1, CD44, HMOX1, ICAM1, OAS2, NOX1, PLA2G2D, OAS3, MX1, PTGES, ISG15, ITGA2, IFIT1, PLAT, MX2
Column: 9346621.f1.docx-3-Parainflammation

Genes (11): LAG3, CTLA4, HAVCR2, BTLA, CD160, CD274, CD244, VSIR, TIGIT, TNFRSF12A, LAIR1
Column: 9346621.f1.docx-3-T_cell_co-inhibition

Genes (13): SLAMF1, TNFRSF25, CD2, TNFRSF9, CD28, TNFRSF8, CD27, CD40LG, TNFRSF4, TNFSF14, ICOS, CD226, TNFRSF18
Column: 9346621.f1.docx-3-T_cell_co-stimulation

Genes (10): DDX4, MX2, IRF7, IFIT2, RSAD2, IFIT1, ISG20, TNFSF10, IFIT3, MX1
Column: 9346621.f1.docx-3-Type_I_IFN_Reponse

Genes (6): SNAI1, FRMD5, CDR2L, FSTL3, RGS16, GAPDH
Column: 9346621.f1.docx-4-Table_S5_The_primer_sequences_used_in_the_present_study

Paper: PMC10014161
